Source: Rummagene, which extracts columns of genes from supplementary tables. Genes are given as human symbols even where the study used another organism, and not in the table's order.

Genes (9): CAT, GCA, GCG, GUCY2C, MPG, QPCT, SERPINA1, TAT, TSHZ1
Column: pone.0027066.s004.doc-0-Codon_2
Caption: those with many C residues [e.g., <0.1% were TCC (serine) or CTC (leucine)] (see **Table S2**)  Nucleotide codon usage for 12 protein-coding genes of the mitochondrial genome of B. procyonis . Total number of codons is 3429. a Total number in all open reading frames. *** Stop codon. RSCU, relative synonymous codon usage.(DOC)  Click here for additional data file

Paper: PMC3203944
